Paper: PMC9536840
Source: Rummagene, which extracts columns of genes from supplementary tables. Genes are given as human symbols even where the study used another organism, and not in the table's order.

Column: elife-79348-supp6.tsv--Assigned_Gene
Caption: one significant metabolite pair, we found 26 total discordant variant–metabolite pairs across 14 variants (**Supplementary file 6**)  Discordant variant annotation.List of each discordant variant–metabolite association, including the variant annotations and relevant metabolite pair genetic correlation and genome-wide association studies (GWAS) summary statistics
Genes (12): ABCG2 GCKR GLS2 HBS1L LMO1 PAH PDPR PFKP RANBP3L SLC17A1 SLC1A4 SLC2A4

Column: elife-79348-supp4.tsv--Assigned_Gene
Caption: group. We assigned each gene to the biochemical group with the most associated metabolites (**Supplementary file 4**)  Gene biochemical groups.The number of significant (p<1e-4) metabolite associations each metabolite genome-wide association studies (GWAS) gene had for each biochemical group. For a given gene, only biochemical groups that had at least one significant metabolite association were listed
Genes (117): ABCA1 ABCB9 ABCG2 ABCG4 ACOT11 ALDH1L1 ALDH8A1 ANKH AQP9 ARG1 BCAT2 BCL11A BMAL1 CKMT1A CPS1 CREB1 CSRNP1 DBT DLST ECHDC1 FADS1 FDFT1 FOXP1 G6PC1 G6PC2 GCH1 GCK GCKR GCSH GFI1B GLDC GLI1 GLIS3 GLS GLS2 GLUD1 GPT HAL HNF1A HNF4A HOGA1 HPD IDH1 JAZF1 JMJD1C KLF15 L3MBTL1 LCORL LDHA LMO1 MAF MAFB MED22 MLXIP MLXIPL MPC1 MSRA MTHFR OXCT1 PAH PBX4 PCCB PCK1 PDHX PDK1 PDK4 PDPR PFKFB2 PFKFB3 PFKL PFKM PFKP PGM2L1 PHGDH PKLR PRODH PROX1 PSPH SLC13A5 SLC16A10 SLC16A3 SLC16A7 SLC17A1 SLC1A4 SLC22A1 SLC22A5 SLC22A7 SLC25A1 SLC25A10 SLC25A44 SLC25A47 SLC2A2 SLC2A4 SLC30A8 SLC34A1 SLC36A2 SLC38A4 SLC39A2 SLC39A8 SLC41A3 SLC43A1 SLC44A5 SLC6A13 SLC7A2 SLC7A6 SLC9A4 SLCO1B1 SNAI2 TAT TCF7L2 TIGAR UROC1 ZFP36L1 ZFPM2 ZNF276 ZNF436 ZNF764

Column: elife-79348-supp3.tsv--Assigned_Gene
Caption: a single most likely gene using gene proximity and manual curation of these databases (**Supplementary file 3**)  Metabolite genome-wide association studies (GWAS) hits annotation.Annotation for the 213 metabolite GWAS hits, including the assigned gene, assigned gene type, variant classification, and nearest gene
Genes (175): ABCA1 ABCB9 ABCG2 ABCG4 ACOT11 ADCY4 ADCY5 ADGRV1 ADH4 ADI1 AHSG AK3 ALDH1L1 ALDH8A1 ANKH APOA5 APOE AQP9 ARG1 ARHGEF3 ATXN2 BCAT2 BCL11A BMAL1 CAPN3 CASR CDKAL1 CDKN2B CKMT1A CP CPS1 CR1 CREB1 CSRNP1 CYP2E1 DBT DGKB DGKD DLST ECHDC1 ERBB4 FADS1 FDFT1 FOXP1 FYN G6PC1 G6PC2 GALNT2 GCH1 GCK GCKR GCSH GDF5 GFI1B GHR GIPR GLDC GLI1 GLIS3 GLS GLS2 GLUD1 GPAM GPT GRB14 HAL HBS1L HDLBP HNF1A HNF4A HOGA1 HPD IDH1 IGF2R ITGB3 JAZF1 JMJD1C KLF15 L3MBTL1 LAMA4 LCORL LDHA LIPC LMO1 MAF MAFB MED22 METAP2 MLXIP MLXIPL MPC1 MSRA MTHFR NINJ1 NNT NOL4 OXCT1 P2RX2 PAH PBX4 PCCB PCK1 PDHX PDK1 PDK4 PDPR PFKFB2 PFKFB3 PFKL PFKM PFKP PGM2L1 PHGDH PIK3R2 PKLR PNPLA3 PPP1R3B PRKACA PRODH PROX1 PSPH RANBP3L RNF144A RNF144B SCAF4 SERPINA1 SHROOM3 SLC13A5 SLC16A10 SLC16A3 SLC16A7 SLC17A1 SLC1A4 SLC22A1 SLC22A5 SLC22A7 SLC25A1 SLC25A10 SLC25A44 SLC25A47 SLC2A2 SLC2A4 SLC30A8 SLC34A1 SLC36A2 SLC38A4 SLC39A2 SLC39A8 SLC41A3 SLC43A1 SLC44A5 SLC6A13 SLC7A2 SLC7A6 SLC9A4 SLCO1B1 SMPD3 SNAI2 SPRED2 SYF2 TAT TCF7L2 TIGAR TRIB1 TRIM59 TUBD1 UROC1 WDR20 WSB1 XAF1 ZFP36L1 ZFPM2 ZNF276 ZNF436 ZNF764

Column: elife-79348-supp3.tsv--Nearest_Gene
Genes (183): ABCA1 ABO ACADM ACOT11 ADCY5 ADGRV1 ADH4 AK3 ALDH1A2 ALDH1L1 ANKH ANO7 APOE ARG1 ARHGEF3 ASCL1 ASH1L ATXN2 BCAT2 BCL11A BMAL1 CAPN3 CASR CBL CCDC137 CCDC38 CCND2 CDK17 CDKAL1 CDKN2B CLEC18C CLTCL1 COBLL1 COLEC11 CP CPS1 CR1 CREB1 CSRNP1 CTCFL DBT DGKB DGKD ERBB4 ESS2 ESYT1 FBRSL1 FDFT1 FOXP1 FYN GALNT2 GCH1 GCK GCKR GCSH GDF5 GFI1B GHR GIPR GLDC GLI1 GLIS3 GLS GLUD1 GPAM GTF2H1 HBS1L HIP1R HNF1A HNF4A HRG IGF2R IL27RA IRS1 ITGB3 JAZF1 JMJD1C KLF15 L3MBTL1 LAMA4 LCORL LMO1 LTA4H MAF MAFB MAST3 METAP2 MIP MLXIP MLXIPL MOK MTHFR NACA NAGLU NDRG2 NFE2L3 NINJ1 NIPSNAP2 NNT NOL4 NTN4 NYNRIN OTULIN OXCT1 PAH PBX4 PDHX PDIA3 PDK1 PDK4 PFKFB2 PFKFB3 PFKL PFKM PFKP PGM2L1 PHGDH PMF1 PNPLA3 PPDPFL PPM1K PPP1R3B PPP2R3A PRODH PROX1 PSMD9 PTH2R RANBP3L RANBP6 RECQL4 RNF144A RNF144B RP1L1 RPF2 RPS6KL1 RSPO3 SCAF4 SERPINA1 SFT2D1 SGK1 SHROOM3 SLC13A5 SLC16A10 SLC16A3 SLC16A7 SLC17A1 SLC1A4 SLC22A1 SLC22A5 SLC22A7 SLC25A47 SLC2A2 SLC2A4 SLC30A8 SLC36A2 SLC38A4 SLC39A8 SLC41A3 SLC43A1 SLC6A13 SLC7A2 SLC7A6 SLC9A4 SLCO1B1 SMPD3 SPRED2 SPRN SYF2 TAT TCEA3 TCF7L2 TEKT1 TRIB1 TRIM59 TUBD1 VDR WSB1 ZFP36L1 ZFPM2 ZNF276 ZNF768 ZPR1 ZXDC

Column: elife-79348-supp2.xlsx-Sheet1-Gene
Caption: documented in genetic and biochemical databases based on the extensive history of biochemical research (**Supplementary file 2**)  Gene function sources.Sources for biochemical characterization of genes mentioned in the variant vignettes
Genes (15): ACOT11 BCAT2 CKMT1A CPS1 GCKR GLS2 OXCT1 PAH PCCB PDK4 PDPR SLC22A5 SLC36A2 SLC7A9 TCF7L2

Column: elife-79348-supp5.tsv--Gene
Caption: hits not found in the European-only GWAS, including associations at 7 additional pathway-relevant genes (**Supplementary file 5**)  Ancestry-inclusive genome-wide association studies (GWAS) hits.List of additional metabolite GWAS hits from the ancestry-inclusive analysis that were not present in the European-only GWAS results
Genes (8): AMT HNF4G OGDH PCK1 SLC16A3 SLC34A1 SLC7A5 SUCLA2
